Paper: PMC2866640
Gene lists read by software from the paper's tables and supplementary files (Rummagene). Names were converted to human gene symbols, whatever the organism studied; row order is not kept.

Column: v1.xml-Table_I-NFAT_Protein
Genes (5): NFAT5, NFATC1, NFATC2, NFATC3, NFATC4
